Source: Rummagene, which extracts columns of genes from supplementary tables. Genes are given as human symbols even where the study used another organism, and not in the table's order.

Genes (6): TGFB1I1 PATZ1 LIMK1 AURKA TLR3 CENPA
Column: fimmu-13-1018942.nxml--Gene
Caption: Figures 2A, B . The regression coefficients for each gene have been shown ( **Table 1**)  Senescence-related genes, the relationship with OS, and the coefficients in LASSO regression modelAURKACENPALIMK1PATZ1TGFB1I1TLR3

Paper: PMC9633681
